Paper: PMC2812019
Gene lists read by software from the paper's tables and supplementary files (Rummagene). Names were converted to human gene symbols, whatever the organism studied; row order is not kept.

Column: v1.xml-Table_3-Gene
Genes (20): ARPC2, CARD9, CCNY, CDKAL1, ECM1, HERC2, HLA-C, IL10, IL12B, IL23R, IL26, JAK2, KIF21B, LYRM4, MST1, NKX2-3, PSMG1, PTPN2, STAT3, TNFRSF6B
